Source: Rummagene, which extracts columns of genes from supplementary tables. Genes are given as human symbols even where the study used another organism, and not in the table's order.

Genes (8): CARMIL1, GAS7, SMG6, SPTY2D1, IL4R, MYOCD, PLEKHG1, LPAR2
Column: v1.xml-Table_1-Unnamed_1

Paper: PMC6043396
